Paper: PMC13557887
Gene lists read by software from the paper's tables and supplementary files (Rummagene). Names were converted to human gene symbols, whatever the organism studied; row order is not kept.

Column: tlcr-15-08-238-supplementary.pdf-0-BARD1
Genes (7): BRCA1, BRCA2, BRIP1, CDK12, CHEK1, CHEK2, FANCL

Column: tlcr-15-08-238-supplementary.pdf-1-Actionable_alteration
Genes (8): ALK, BRAF, EGFR, ERBB2, KRAS, MET, RET, ROS1
